Paper: PMC9252432
Gene lists read by software from the paper's tables and supplementary files (Rummagene). Names were converted to human gene symbols, whatever the organism studied; row order is not kept.

Column: DataSheet_2.xlsx-FL_Cases_Variant_List_Table_S4-Unnamed_7
Caption: details of 91 cancer-associated somatic mutations identified through ultra-deep targeted NGS are shown in **Supplementary Table S4**  Click here for additional data file
Genes (31): ARID1A ATP6AP1 B2M BAZ2B BCL10 BCL2 BCL7A BTG1 CARD11 CCND3 CD79B CREBBP CTSS DTX1 ENPP3 EZH2 FOXO1 H1-4 IKZF3 IRF8 KMT2C KMT2D MYD88 NOTCH1 PRKCB SOCS1 STAT6 TNFAIP3 TNFRSF14 TP53 USP6

Column: fonc-12-870487.nxml--Gene
Caption: Cross-validation of selected somatic variants using PCR-Sanger showed 100% consistency with NGS results ( **Table 4**)  List of genes and variants cross-validated with PCR-Sanger sequencing and their confirmation statusCREBBPHIST1H1EARID1ASTAT6CTSSATP6AP1IRF8KMT2D
Genes (8): ARID1A ATP6AP1 CREBBP CTSS H1-4 IRF8 KMT2D STAT6
